Paper: PMC5535717
Gene lists read by software from the paper's tables and supplementary files (Rummagene). Names were converted to human gene symbols, whatever the organism studied; row order is not kept.

Column: jcav08p1619.nxml--Gene
Caption: Emerging evidence has indicated that the expression of FOX genes, including FOXC2 27, FOXF**1**  Expression and functions of FOX family genes in osteosarcoma cellsFOXC2FOXF1FOXL1FOXM1FOXO1FOXP2
Genes (6): FOXC2 FOXF1 FOXL1 FOXM1 FOXO1 FOXP2
